Paper: PMC6874977
Source: Rummagene, which extracts columns of genes from supplementary tables. Genes are given as human symbols even where the study used another organism, and not in the table's order.

Column: BMRI2019-1545680.nxml--Gene_symbol
Caption: that none of the key genes had a statistically significant relation to overall survival (**Table 2**)  The overall survival and disease-free survival analyses of each key gene were performed using clinical data from GSE87211 or TCGA database. ∗P value < 0.05CXCL11SSTR1SSTR2CXCL12HCAR3SSTAPLNCXCL8CXCR2PPYNPYPPBPSAA1PMCHGALCXCR1NPY1RCCL23CXCL6CCL28FPR2CXCL1CXCL2CXCL3HTR1DGALR1CNR1AGTFPR1PTGDR2CCR8INSL5F2RL2GCGGRPOXTRGPR4NPSR1UTS2BPROK2AGTR1EDN3CHRM1
Genes (35): AGT, AGTR1, APLN, CCR8, CHRM1, CNR1, CRYGC, CXCR1, CXCR2, EDN3, F2RL2, FPR1, FPR2, GAL, GALR1, GCG, GPR4, GRP, HCAR3, HTR1D, INSL5, NPSR1, NPY, NPY1R, OXTR, PMCH, PPBP, PPY, PROK2, PTGDR2, SAA1, SST, SSTR1, SSTR2, UTS2B
